Paper: PMC8573346
Source: Rummagene, which extracts columns of genes from supplementary tables. Genes are given as human symbols even where the study used another organism, and not in the table's order.

Column: Data_Sheet_1.docx-0-Gene_symbol
Caption: The raw data in GSE160516 dataset were normalized and standardized (**Supplementary Figure 1**)  Click here for additional data file
Genes (17): PRG4, GLIPR2, TUBB2A, UCK2, ALDH1A2, TUBB2B, LGALS1, TCAP, ASB15, TIMP1, FGL2, TNC, ANKRD2, VCAN, FHL1, NMRK2, VLDLR
